Gene lists read by software from the paper's tables and supplementary files (Rummagene). Names were converted to human gene symbols, whatever the organism studied; row order is not kept.

Genes (29): NDUFA8, ATP5PD, SURF1, COA7, NDUFS7, ATP5PB, SDHAF3, NDUFS4, COX6A1, COX7B, NDUFAF1, NDUFS8, BCS1L, SDHB, COA3, SDHC, COX4I1, COX5A, NDUFS1, NDUFAF6, COX7A1, COX5B, NDUFV1, COA8, SDHAF4, UQCR10, COX6C, NDUFA9, NDUFA10
Column: biomolecules-13-00378.nxml--Fly_Gene
Caption: melanogaster models for complex I deficiency have been produced and characterized, mostly using RNAi (**Table 1**)  Fly models of respiratory chain defectmt:ND2NDUFS1UbiquitousNeuronsNDUFS8NDUFS7NDUFV1NDUFA8NDUFA9NDUFA10EyeNDUFAF6NDUFS4NDUFAF1SdhASDHBSDHCSDHAF4SDHAF3Ttc19BCS1LMuscleFat bodyUQCR10SMIM4/UQCC5Ubiquitous (somatic)Ubiquitous (germline)Brawnin/UQCC6mt:CoICOX7BCOX6CGermlineCOX5ACOX6A1COX4I1COX5BCOX7A1COA3SCO1/SCO2HeartGliaSURF1COA7COA8mt:ATPase6ATP5PDATP5PBATP5MC1/ATP5MC2/ATP5MC3qless

Paper: PMC9953451
